Paper: PMC12533958
Gene lists read by software from the paper's tables and supplementary files (Rummagene). Names were converted to human gene symbols, whatever the organism studied; row order is not kept.

Column: KCCY_A_2563930_SM3457.xlsx-Supplementary_data_4-Gene
Genes (2059): DDX41 MST1 RPS6 ADAM9 ZNF217 CITED1 NIPBL OVOL1 SMPD3 MEIOC ALOX12B WIF1 STAG1 PIM1 RGS14 TOP1 CRLF2 VAV2 TTC19 SDHD SEPTIN12 TESMIN IFNAR1 PHB2 MEI4 ESCO2 DUSP13B RAD1 RYBP TAF2 BMPR1A ELL H3C2 NFATC2 GRIN2A FOXO3 WFIKKN2 BOD1 CD22 RAD54B TDRD1 IGH GOPC TRIP13 SESN1 IRF1 SMC4 SKA2 GPC3 ALKBH4 FOXP1 GNA12 DBF4 PAFAH1B2 IRF8 PTPN6 CCNQ CENPE BRAF PIK3R3 SPAST UIMC1 SMC5 WAC TNKS ABRAXAS1 EXOC6 TACC1 CARS1 WEE1 CUL4A MOV10L1 TUSC3 IL6ST BTN2A2 ATP2B3 LTBP4 ZSCAN21 UHRF1 KIF15 SNX33 DKK2 MTMR4 CTLA4 TRAPPC12 TFE3 ZWINT EXOC2 FOS CEP295 SHOC1 LZTS2 ERCC3 GDF15 CDK2 AMHR2 WT1 CPAP NUTM1 ETV4 SYCP2L TGFBR3 MEN1 STK40 CDC50A GTF2I TRIM24 RNF212B AURKC PLCB1 MAP1S ITGB5 CETN3 DMRT1 TIPIN KMT5A TYRO3 MTHFD2 CHMP5 TRIM39 HMGA1 XPC PML PUM1 REV3L NADK ZNF521 ERCC4 SSX2IP TET1 KLK2 NEK3 CBLC WRAP73 ATP6V1B2 CCNJ PMF1 SFRP2 USP33 RNF112 CDH11 RPS3 TIPARP KIZ GABRA6 INHA SNX29 KLF3 TEX14 ZNF318 ATP1A1 FBXO43 MAML2 AGO4 IRS4 NPR2 PPP5C PSIP1 EML1 INPPL1 MUTYH NES CENPM ATRX PARP3 GSPT1 EGFL7 REEP4 SETMAR TFEB CAD ZNRD2 MAP3K21 KLF4 SOCS2 SMC1B PAG1 CDCA5 PTPA WAS CENPW POU3F4 P2RY8 FAF1 NAA60 VPS4B HLA-C PIWIL4 UPF1 SS18L1 CALM2 BAX KDM2B DCTN3 RB1 ZNF24 LATS1 FGF1 ACKR3 BTG2 CCNI2 GID4 JTB ZFYVE9 MSH2 ING1 CBLB PARP1 ELOC TSC1 TRRAP IK CBFB REST PLCG1 COP1 CFL1 CDK1 LRRC32 BCL9 HSD17B2 EPHA5 BTBD18 H3C10 RICTOR MYCL LRP1B HOXA13 SIRT7 H2AX TAOK2 NPNT MIS12 PIK3C3 FLYWCH1 P3H4 SLC34A2 KRAS AURKB HAUS6 MYB ARHGAP26 NUP43 PIK3CA PPP2R1A FOXF1 SRC NKX2-1 KEL MCM2 DICER1 LLGL2 EXOC7 MITD1 MAF LRIG3 CENPH SAMD9L CD28 NPPC CCNE1 RASGEF1A TUBB1 FIRRM BACH2 SLC39A5 CDKN2C JAK3 MKI67 REDIC1 CUL4B NEK9 EPHB4 FRS2 SIRT2 PTEN QKI MTCL2 SPTBN1 PPP3CA MED12 IGK ZNRF3 HFE NAA50 SFPQ MEF2B CCDC6 INCENP GAB2 ATRIP DLGAP5 NR3C1 KIT POT1 TRIB3 ZFP36L1 ETAA1 SON KIF18A PDK1 CECR2 TUBGCP2 FGF8 SKI CDK12 TDRD9 RPL10 ACVR1B CALM1 FOXL2 DLG1 MEF2C PBK MYC CENPO ANXA11 EPS15 NR4A3 EXT1 ZNF365 CEP85 INTS6 TGFBRAP1 ID3 PRKCI MYH9 ARL8B UVRAG CPS1 RMI1 GMPS SEPTIN8 MAP4 ODF2 FGF10 NLRP5 MMS19 KDM4C RAD51 RPL22 E2F8 KNTC1 ZMYM3 GLI1 CATSPERZ FANCD2 CENPA ASXL1 GNA13 INPP4B DUSP9 FOXJ2 CHEK2 NOTCH1 BCL9L CUL2 RNF103-CHMP3 RHOH CREB3L1 IL10 MISP ECSIT MELK CTCF BRSK1 ALK PSMB2 EIF3E RANBP2 TGFBR2 KIF20A PC CSNK1D MCPH1 TUBA1B ELK4 FUBP1 ATM CASP8 ERBB3 CCND2 CUL3 CYP17A1 NCAPD2 TOPBP1 TUBB PCM1 RCC1 CLASP2 SRSF3 ZBTB7A SMARCD1 HLA-A CARM1 ACTG1 MAEL TRIM75 FBXW11 NCOA2 SOX2 CREB3L2 ARID1A YWHAE LTK SQSTM1 TLE4 LPP GTSE1 PHF13 TEX11 TIGAR TCL1B HAUS8 EPOR NCOR1 APLNR CTNNB1 NUTM2B MIB1 NUTM2A SETD6 FERMT2 MPEG1 OFD1 MAP9 MNAT1 CEP126 CD19 APOA1 TAF15 CBL H2AC16 TBCD ANAPC2 PPP2R2A FGF19 NRDE2 MIS18A DROSHA AUNIP LLGL1 RAN GEM CREBBP KIF2C FOXO1 GATA1 MSH4 NCOR2 TCEA1 TUBA8 PTPRK CRADD ZNF331 DDX5 RAD54L SLC25A5 CD79B SDCCAG8 RAF1 SDHB IRS1 ZNF324 RSPH1 SYK ANKLE1 BTG1 ELF3 STAG3 EXO1 PTTG2 INSC TAOK1 NOX5 DNMT1 RUNX2 PLD6 CHFR SPC24 EXOC3 CCNB1IP1 U2AF1 NAE1 MAP3K14 ARL2 IKZF2 GPHN NEK4 SOX10 ZBTB20 LATS2 PAX7 ZPR1 CALR SLC45A3 REC114 MRE11 TLK2 SH3GL1 DDX4 FGFR4 H3C13 MRNIP PIK3C2B TRAF3 CUL5 MAP10 CENPL PGBD5 INO80 TGFB2 DKK4 ITK AJUBA SYCP1 S1PR2 BAALC AXL TP53BP1 WASL MAP2K4 ZNF703 RNF2 TREX1 PIK3CD PHF6 CDC23 CNOT3 SGO2 RAD51C PPM1D LPIN1 PRKCB NSL1 KLF2 ZFYVE26 FGFR1 LEF1 ABL2 WEE2 SPRY1 RAD52 DUSP4 BAP1 VPS4A SMAD3 TEX19 SND1 FAT4 MAP2K1 FBXL7 HFM1 MOS DEUP1 HNF1B SEPTIN11 PLK4 STAT2 SH2D1A PBX1 DNM2 PTPRC CDC45 RET JAK1 NACA TLL2 EPS8 FANCF DCAF13 LGR5 CHMP4C POC1B TTL EXT2 TPM3 DDB1 DSN1 WWTR1 PIK3CB GRM3 PIK3CG DCUN1D1 DTX1 TERB2 MDM4 SMARCA1 E2F7 PPP2CB H3C6 HORMAD1 TAL1 TRD TPPP SS18 RAD21 REEP3 TP63 TRB DCTN2 PRPF8 ZWILCH EZR SDHAF2 TFRC NEK6 CNTLN IGL H3C11 CENPU UCHL1 TACC3 RPS6KA4 SMAD9 PDS5A IKBKE TTYH1 HINFP WWP1 ZFHX3 TRG EIF1AX EPAS1 WNT10B INPP4A RALGDS EED MTAP YTHDC2 TRAF7 PAK5 HGF ARL8A ARAF TEC CMTR2 SKA1 CEP44 PTPN11 H3C7 EIF4E ANKRD31 LRRK2 MLH1 HIF1A ARNT RHOC ZNF541 SETD1B NCAPH2 RABEP1 SERP2 CTDNEP1 AXIN1 NCAPH ASMTL AFDN MAD1L1 DEK TUBE1 CIITA NUMA1 MARF1 CUL1 TGFB3 USP44 EHMT2 NTRK3 KIF4A CEP72 BCL11B FANCE FLNA EBF1 RRS1 SUN2 GPR132 TCF7L2 HTT GPSM2 SYCE1L CCNG1 PIWIL2 GNAS CCNE2 CD276 NDE1 H2BC12 DCTN6 AZI2 XPO1 PRKACA EXOC1 HERPUD1 SHOC2 MEIKIN FBXO31 SMC2 EME2 IGF1R PHLPP1 VHL YES1 MYBL1 RPL26 ABI1 DDX3X ASXL2 CEP192 MTOR PIBF1 CUX1 AKAP8L KIFC2 PRDM5 MSH6 SSX4 FOXN4 EFHC1 ARID5A TADA2A FOXN3 IL3 POU5F1 SETDB2 SFRP4 ARID1B CEP120 TPX2 LPXN PTPN14 SMAD5 BRD4 FGF7 MTMR3 NTMT1 CEP250 ATIC SNX18 KIF2A PDCD6IP KHDRBS1 SOS1 CDH2 KIF14 RPL5 ERCC2 AKT2 VAV1 TCL1A FAM9C POU2AF1 LCP1 RELN BIRC3 USP15 RPA4 MSTN SRPK1 EPCAM FMOD MST1R PMS1 PRAP1 MCM3 DYNC1H1 SZT2 ATF2 STMN1 RBM15 ANKRD11 NTHL1 CCNP ITGB1 MYCN RRAS NUTM2D NOTCH2 TAF1L H1-5 PRDM14 NCOA3 SLIT2 BABAM2 MAP3K13 HLA-B EXOSC6 NSFL1C FLI1 SPRTN CEBPA CRBN NFE2 DDX11 ERCC5 PAX8 CDCA8 SRP72 FZR1 CHD2 SETD2 BAMBI CENPN BTK RMI2 NEGR1 TAF10 ACSL6 USP9X NLE1 MAPRE1 YY1 APP PBRM1 CDH5 CARD11 ERF CKS2 MN1 VRK1 ERCC1 CHMP1A SET HOXA11 TFG POU3F2 HRAS FYN CSDE1 NRROS EZHIP RAP1GDS1 CCND1 EZH1 TICRR EREG MND1 ERG RIOK3 SDC4 CYP19A1 TEK BECN1 DAZAP1 PASK M1AP MAP3K20 ZBTB16 KIF2B MSH3 CUL7 FNTA RUNX1 HOXB13 PDE4DIP DDB2 MAPRE3 EIF4A2 CLTC CDC6 NDRG1 CCNO ECRG4 TOP2A HSPA2 CEP55 VEGFA IQGAP1 TK1 MAP3K11 FLT4 CKAP2 NCAPG ARHGAP35 LCMT1 FLT1 ALB H1-2 CSAG1 ARFRP1 HSF5 RFWD3 CDKN2A NEK11 SRSF2 CCNJL CYP26B1 CKS1B DMRTC2 MSH5 CCNY CHMP1B ETS1 RAD51D NDP PTPRO AURKA KDM5C IFFO1 CDK5R1 STK11 EP400 CDK8 HDAC8 SF3B2 RAD50 MLLT11 STAMBP TUBA4B KAT5 FKBP6 ETV5 SLX4 YAP1 HOXC13 FGFR3 C1orf146 PARP2 SAMD9 SERPINB3 NF2 TAOK3 H3-4 FBXO11 SYCP3 MSI1 FHIT RHOU KMT2A ITGB3BP HOXD11 SOCS1 WDR90 GAB1 HAUS4 KIF3B DMC1 PDGFRB SOCS3 TET2 GIGYF2 CNTRL TCF12 XIAP JAZF1 YEATS4 FSTL3 PRKCA IRF2 FEV PCLO TUBA3E POLG MOB3B FMN2 CDC25B IGF1 PPME1 CILK1 KLHL22 ITGA8 EZH2 NCSTN SSX1 EGFR RPN1 SBDS FBXW2 WBP2NL CEP68 BCR NHERF1 MNS1 NKX3-1 ZFP36L2 BRDT IL21R MAP3K6 FAT1 TUBG2 DKK1 MYD88 SLIT3 TUBB3 SPIN1 BCOR CCNI SASS6 PRDM16 NIN TMPRSS2 TONSL MEIOSIN ARID2 SEC31A PARD6G TLE1 FAM9A PIDD1 SSX2 RPA2 FGF4 SP140 BCORL1 PTPRS ZNF207 HEPACAM2 H1-3 SESN3 LMNA EPHA7 SPIRE2 SETD4 KASH5 KSR2 PPP2R2D CIB1 ROS1 NUSAP1 TNFRSF17 FGF9 MBTPS1 NUF2 SIX1 IST1 ID4 CHMP3 GREM1 TUBAL3 GATA2 SPO11 NRG1 ING2 HDAC4 ECT2 HORMAD2 MAPKAP1 WNT4 CYLD FH ZMIZ2 IDH1 XRCC2 KEAP1 FNBP1 SDE2 SEPTIN14 PIK3R2 APC MTA3 TUBA3C CENPK H2BC4 RAC2 TLX3 PAK1 ABRAXAS2 KAT14 H3C8 PCNT STAG2 SAPCD2 CHTF8 PHLPP2 H3C15 CDC73 NSD1 TOP3B WASHC5 SMARCAD1 ATG5 EP300 FUT8 HSPA8 NOLC1 DSCC1 PINX1 POLQ UBTF RBM10 CD36 PIAS1 FLT3 CEP135 CDKN2B TENT5C FGFR2 SETBP1 BUB3 MUS81 PAFAH1B1 ETV6 MLLT1 PLEC USP6 SGK1 STAT5A PCSK7 LRP6 SYCE1 MBD6 H2BW1 CACUL1 MDM2 H2AC17 CENPT RHOB CCT6B CDKN1B EXOC6B ZNF830 PXN CD70 ANAPC11 MAP2K2 HAUS3 CRTC1 CDC14B ARRB2 TERF1 ARHGEF10 KTN1 PKD2 KLF6 SMAD2 PIK3R1 MASTL OSGIN2 PAX5 BARD1 ARID3B AFF1 PCBP1 RNF43 MLH3 CSF1R CCNB2 FUS TERB1 PRC1 PRSS1 LIPA FGF14 COL2A1 KMT2C MAPRE2 TRAF2 NT5C2 MCM6 PLAG1 PABIR1 FANCA SERPINB4 MLLT6 NFKB2 PDCD11 NSD2 CENPQ WAPL SEPTIN9 UBR2 PRKD1 ARID4A MERTK SETD5 FBXO5 POGZ ETV1 HOXC11 CIAO2A RPS6KB2 CDC34 HAUS7 MAD2L2 H3C4 DDX6 PRF1 PRKDC TBX3 H4C6 TYK2 FANCM WNT5A TADA3 ASPM ID1 STAT4 FANCC SETD7 PKHD1 KDM6A CDH4 PDS5B STRN HEY1 SUZ12 PMAIP1 WHR1 TPD52L1 ZFP42 PHGDH NBN CLSPN H3-3A STK33 KLHDC8B CXCR4 RPS15 FGF12 PPP1R12A TUBA1C PDGFRA RTTN MAP3K1 SPAG5 INTS13 PTPN2 USH1C RPA1 SEPTIN2 LTBP3 CYSLTR2 RARA KDR NUDT15 MAPK1 PTPRT TOP2B MCMBP NOD1 H2BC5 TUBGCP5 MAD2L1 SPATA17 SFRP1 ANKFN1 DNMT3L NEDD1 ERBB2 TGFB1 PMS2 FURIN TDRKH NABP2 TUBB8B TGFBR1 SEPTIN10 CNBP SH2B3 HDAC2 ORC4 RINT1 CHST11 LEFTY1 KIAA0753 PRSS8 JUN LRP5 SDHA TMOD3 NFKBIE TIMELESS PALB2 ANKRD26 HTATIP2 FANCL NPM1 DNA2 IGF2 BROX KIF18B STAT1 LSM14A SGO1 SPDL1 MAPK3 KNL1 MEI1 ABCB1 CHIC2 CD79A AKT3 TUBB2A HSP90AB1 CLTCL1 USP8 ACTR3 KIF4B ELP2 TMEM250 PRCC SPATA22 CHMP2A ARHGEF12 PTPRD BCL3 SDHC H2BC17 SF3B1 MAGED1 CCNA1 PPARG GJA1 GADD45A PPFIBP1 NOP53 CHAMP1 CSF3R MTCL1 CCNC ARPP19 LIMK2 GINS1 TRIM36 TLK1 STAT6 SYCP2 PLK3 SKA3 PTK6 AXIN2 KDSR PCLAF RAD9A PSMC3IP CCDC102B APH1A UBE2B TRIM33 FGF2 SMO MCMDC2 KLF5 BCL11A KIFC1 SHQ1 CEP152 TAP2 HMGA2 LIG1 CCNG2 NEK2 PRICKLE1 SPIRE1 RAC1 ATXN7 HAUS1 DNMT3B PPP1CB DONSON NUP62 CSF1 DPYD SPICE1 SNCAIP PIM2 ALDH2 CENPX GAS7 NOTCH3 CIT FBXW7 RHEB NEK7 RPL23 MAP3K7 WRN MED1 TBL1XR1 ARID5B CDC20 CDKN3 MYO5A SPRY2 RAB11A RNASEH2B IQGAP2 INHBA HUS1 CHN1 LMO2 CALM3 TMEM127 CDC25A AAAS CDK5RAP3 NRAS FBXL15 BRCA1 H3-5 PREX2 PTTG1 CAMTA1 RPL10L ORC1 DAXX PARD6A CHCHD7 TPR NUP214 TPM4 COL1A1 ERRFI1 FIGNL1 USP26 USP22 NFIB TUBG1 CTNNA1 PPP2CA CDCA2 SKP2 ROPN1B NCOA1 EIF2B1 CHMP4B NUP93 TRA CENPF WFIKKN1 GSK3B INTS3 BCL2 SMARCB1 RNF213 CLP1 KDM5D BCAT1 MCL1 UBE2A SMAD6 SHCBP1L CDK3 KPNB1 ECT2L TNFRSF14 GTF2B STRA8 BOLL GNB1 HAUS2 MPL TNFSF13 SOX9 SPRED1 VCP SMARCA4 MSN ZMIZ1 CCP110 CDK11A WDR6 TUBGCP3 DAB2 ITPKB SYF2 TUBA4A PCBP4 COL3A1 EGR1 DDR1 PTK7 H1-4 SETD3 PDCD1LG2 HIRA PHF8 RNASEH2A KIF23 GNAQ POLD1 TRIM71 MLLT3 MBTPS2 UBA3 PRKN MAX AGO1 B2M YY1AP1 PPP1CC ACSL3 DUSP2 E2F3 HAUS5 MIDEAS ROCK1 TDRD12 NF1 RACGAP1 MLF1 CBFA2T3 LIFR SACK1D CAMK2A CAPN3 TAP1 TUBB8 PIGA ERBB4 NUP98 PHF19 PDPK1 IFNGR1 IER3 GOLGA2 SEPTIN1 SPOP NFE2L2 ZNF750 NUP37 CLIP1 BIRC5 KNSTRN CITED2 H1-8 DTL REL NDC1 TNFRSF11A FCRL4 EMSY KIF25 TRIP11 ABL1 GOLGA5 HSD3B1 HNF1A TAB1 CIAO2B NAB2 TEX12 RSPO2 FES TACC2 ARID3C RXRA TUBA1A FOXM1 TUBGCP4 LTB HNRNPA2B1 XBP1 PIWIL1 SIRT1 CETN2 UTP14C FOXO4 DIS3 APPL2 ADHFE1 BCL2L2 ENKD1 BEX4 CRTC3 CDH1 GATA4 MNX1 NTRK1 KIF11 MAP4K4 ANAPC1 ICOSLG BANF1 STARD9 EXOC8 CCN6 ZCWPW1 H3C12 STAT3 SUN1 IKZF1 BAG6 IL7R PTCH1 BCCIP NDEL1 CCND3 LTBP2 FLCN CDK14 RTF2 DIAPH3 GLG1 PTPN13 CCNA2 PAK3 H3-3B TRAF5 C2CD3 FAM9B SLC25A31 POLDIP2 KMT2D RPL24 CHMP6 TENT4A SAMHD1 MYH11 KCNJ5 ASZ1 CENPC USP37 TLX1 BBS4 NFKBIA IDH2 DDIT3 CTDP1 DDR2 MZT1 CDC7 MAJIN ZBED3 BABAM1 GDF9 HDAC7 SKIL C9orf78 RECQL5 TET3 SMARCA2 H3C1 ARHGEF28 SMC3 IKZF3 SEPTIN6 LSM14B SMAD4 NCAPG2 EXD1 RIT1 PICALM MGAM RBM7 GRB7 ETNK1 APOBEC3B MYH10 TNFAIP3 CACNA1D RAD51B EDN1 H2BC8 PTP4A1 ELN BUB1B SMC1A ITGB6 SOX17 CROCC CLASP1 MET H3C14 PDGFB ONECUT1 TFPT TTN POU2F2 PSG9 UBA1 GADD45B PSMD13 CHMP4A RSPO3 AMER1 LYL1 INSR CANT1 ILK TLE3 GML CIAO1 POLA1 CCDC42 MGA FOXH1 PARD6B XPA HSF2BP SELENON BRIP1 MKNK1 IL2 RANBP1 MYBL2 PCNA CDC42 MYOD1 EIF4EBP1 CDK6 HLF RRAGC PLK2 KIF22 ZNF384 PDCD1 RAD17 FGF23 TUBGCP6 FCGR2B ENG CDK11B CYP27B1 CIC UBXN2B PRR19 ERO1A UBR5 EPHB1 RNF212 SMG1 EWSR1 RIOK2 AFF4 DKK3 CNTD1 ZMYM2 TUBB2B IRF4 SMAD1 BRCC3 SYCE2 EPHA3 MALT1 CCDC69 TERT CHD3 RPTOR ARL3 PER1 CASP2 NUDC LYN AR SPEN VTCN1 RPS6KB1 UNC119 WDHD1 AKT1 TUBB4A MLLT10 KAT6A ATR OLIG2 CCNB3 STIL BCL2L1 EXOC4 ACVR2A USP16 FGF5 HDAC3 SESN2 RTKN U2AF2 CDK4 FIP1L1 NCAPD3 KIAA1614 HUS1B RAD9B CD74 MAL2 WDCP DCTN1 H2AC11 GDF10 CREB1 BCL7A RUNX1T1 USP29 DYNLT1 ZNF503 LMO1 JARID2 ESR1 HOXD13 TRIAP1 MEIOB CHMP7 ZW10 IRS2 LIF GCNT2 MEF2D TOP6BL CHORDC1 CDC27 H2AC6 HPGD FOLH1 SPDYA PAX3 ARID3A FOLR1 NDC80 MECOM RTEL1 SEPTIN7 CCNB1 PGR RRAS2 IHO1 SUGT1 FSHB PLK1 DNAJB1 SCG5 ANK3 AKAP8 MBD4 CDKN1A CLDN5 FSTL1 RASA1 GATA3 UBE2I ATAD5 CENPI DNMT3A LCK MS4A1 EML3 ERC1 SUFU KIF5B ESPL1 FGF3 SLC26A8 PTPRB BLM RAB6C EML4 PSMA8 NEUROG1 APPL1 SLC16A1 TUBB4B KAT6B ATXN2 DIS3L2 CDK5RAP2 DDX10 JAK2 BIN3 FANCG GDF5 CKAP5 ATP6AP1 BRD3 MUC1 TSHR PRKAR1A ELF4 RAD51AP1 BCL6 CCDC61 SMYD3 XRCC1 ASPSCR1 BRSK2 ARF1 YPEL5 HASPIN ZFYVE19 GNA11 STRADA BCL2L11 PPP6C CENATAC PTPN1 HOXA3 TRIM27 GPSM1 ZBTB17 OIP5 FEN1 OMD CDT1 POLE LARP4B TSC2 NQO1 UBE2L3 PSMG2 MAU2 NSUN2 INIP BCL10 INPP5D ZRSR2 MITF ANKRD53 TGFBR3L CHEK1 UBE2S NPAT TLE6 H2BC11 KCTD19 RECQL4 ARID4B ACVRL1 MRTFA SETDB1 MSI2 CEP63 HJURP DOT1L IKBKB KATNB1 CDX2 ACVR1 BBC3 LASP1 TAL2 TTK KDM5A FOXJ3 ADGRA2 ANKLE2 MTCP1 HIPK2 MCM4 KDM8 CAV2 SLC1A2 CETN1 OOEP AFF3 SYCE3 ATF1 EME1 SLFN11 BRME1 MYO18A CD274 TUBB6 H4C9 SNX9 RAD21L1 PPP4R2 ENSA RMDN1 USP9Y SALL4 REC8 KIF3A TCF3 UBE2C WDR62 CRKL PHF1 MDC1 BRCA2 CCNF DUSP22 ONECUT2 ROCK2 SAC3D1 ROBO1 CHMP2B NSD3 PRDM1 PIK3C2G NODAL CHD4 EDNRA ACTR2 KLHDC3 PNRC1 KBTBD4 PLCG2 SPC25 COL1A2 UXT RHOA ALDH1L2 ZYX GMNN PAX6 KMT2B TUBD1 HIP1 GATA6 CNTROB RPS27L FAM110A TOP3A EXOC5 SMAD7 ITGB8 CD58 IQGAP3 SEPTIN5 STAT5B SEPTIN3 CTR9 FGF6 PIWIL3 BUB1 HDAC1 HSP90AA1 RECQL BTLA H3C3 PRRX1 PSRC1 AGO2 PTK2 LZTR1 GPS2 HOXA9 MAFB TP53 RBBP8 CDC25C KAT7 GINS3 SETD1A UBB RANGRF NCOA4 NFIA NTRK2 NABP1 CEP43 PATZ1 SMARCE1 TLE2 TEX15 NLK PHOX2B TAF1 FAS TUBA3D SEH1L EID2 ESCO1 ANLN PKMYT1 CENPP KLHL6 TBCE PRDM9 HOOK3 NONO RBM46 CCDC57 FOXA1 CENPS SEPTIN4 ACTB DAZL NOTCH4 RAB35

Column: KCCY_A_2563930_SM3453.xlsx-Supplementary_table_5_final-Gene; KCCY_A_2563930_SM3449.xlsx-Sheet1-Gene
Genes (13): APPL2 AURKB TRAF6 AURKA VPS4B APPL1 VPS4A TGFBR1 TP53 AR KIF23 PTEN MYC
